Paper: PMC8386729
Source: Rummagene, which extracts columns of genes from supplementary tables. Genes are given as human symbols even where the study used another organism, and not in the table's order.

Column: KGMI_13_1959242.nxml--Gene
Caption: end of amplification. Sequences of the primers used for real-time qPCR are available in **Table 1**  qPCR primer sequences for the targeted mouse genesRPL19D2RD1RTHDAT
Genes (5): DRD1, DRD2, RPL19, SLC6A3, TH
